Paper: PMC9666480
Source: Rummagene, which extracts columns of genes from supplementary tables. Genes are given as human symbols even where the study used another organism, and not in the table's order.

Column: Table_4.xlsx-P69_Class_I-Unnamed_1
Caption: Rank <2%, a median of 98 potential neoAgs were predicted ( Table 1 , **Supplementary Table S4**)  Prediction of binding to HLA class I molecules of mutated and wild type peptides  Click here for additional data file
Genes (27): ACAD10 AHCY ATP8B2 BCL9 CACNA2D3 CATSPER1 CCNYL1 CFAP69 CXCR5 DNAH8 HNRNPF KLHL29 LYG2 MUC3A OR2T27 PAX2 PNPLA7 PRR11 RAD9A RIC3 SHC3 SIGMAR1 SIPA1L2 SLC17A7 STAB2 TTK VTCN1

Column: Table_4.xlsx-P73_Class_I-Unnamed_1
Genes (47): ACAD10 ANGPTL7 APLP1 ARHGEF2 ARHGEF28 ASAP2 ASH1L ASPA ATG13 CACNA2D3 CDC23 CEP57L1 CLCA1 CLRN1 COL7A1 CTNNB1 FRY H1-4 HFM1 IL1RAP IRF2BP1 LYZL2 MED8 MNDA MUC3A NUP210L OR4A15 OR5H15 OSTF1 PCDHB5 PDIA6 PHKB PLXNA4 PTPN5 RYR3 SETD4 SLC2A3 SLC36A2 SLC4A10 SRPK3 TP53 TRAPPC8 WHRN YME1L1 ZDHHC15 ZNF814 ZSCAN22

Column: Table_4.xlsx-P75_Class_I-Unnamed_1
Genes (17): AP1G1 ATAD2B ATP10B CDKL5 DTX3 DYNC2H1 FOXD4L4 FUT7 GOLT1A MUC3A OR10A2 OR9G1 PLCB1 SHROOM4 SIPA1L3 ZC3H6 ZG16

Column: Table_4.xlsx-P76_Class_I-Unnamed_1
Genes (38): AARS1 ADAM29 ADAM8 ALDH1L1 ALMS1 CATSPERE CCDC59 CHD7 COL6A1 CTSS CYP4A11 DLK2 DNAI1 FARSA FKTN FZD1 GABBR2 HDLBP INHA KATNB1 LRP2 LRP4 MAMLD1 MAP3K15 MUC3A MYSM1 PLIN1 PUM2 SNTG2 SZT2 TAB3 TMEM161B TRAPPC8 TRIO VCPIP1 ZNF33A ZNF552 ZNF674

Column: Table_4.xlsx-P82_Class_I-Unnamed_1
Genes (5): BRINP2 ERVW-1 MUC3A RPS6KL1 TAS2R42

Column: Table_4.xlsx-P83_Class_I-Unnamed_1
Genes (44): ACAD10 ALMS1 BRI3BP CACNA1E CHST2 CLDN4 CMYA5 COL22A1 CSMD3 DCHS1 DLEC1 DNAJC4 DSCAM EGF FBXL19 FZD10 GPR135 HERC1 LAMA1 LATS1 MARCHF7 MID1 MLLT6 MMD2 MUC3A NTAN1 PIGR PIK3C2A PLD5 PLEKHG1 PPP3R1 PTEN PUM1 SIGLEC8 SLC24A1 SLC25A3 SMAD9 TBC1D9B TBL1X TMEM138 TRIM28 VSIR ZNF506 ZNF804A

Column: Table_4.xlsx-P85_Class_I-Unnamed_1
Genes (38): AFF2 ALOX5 ARHGAP32 CEP152 CHD6 CHN2 CNTNAP3 COL26A1 CYP4B1 DGKK DGKZ DUS2 EFCAB8 FAM53B FOXR1 FPR2 GNB3 HLF KCNT2 MEFV MIEN1 MUC3A MUC4 MYBL1 MYO1E PIK3C2G PLEKHG2 RSPH4A SEC63 SLC4A4 SNX29 TAB2 TMED8 TP53 TUBB3 UNC13A VPS13D VPS16

Column: Table_4.xlsx-P88_Class_I-Unnamed_1
Genes (18): ARNT2 CDK5R1 CYP4F3 DPH2 HS3ST1 KMT2D LEFTY1 LILRA2 LUC7L3 MUC3A NCAPD2 NPHS1 PLCZ1 TOM1 TP53 TRAPPC10 ZC3H12C ZNF41

Column: Table_1.xlsx-P69-Unnamed_1
Caption: 19-103 that corresponded to a median TMB of 1.68 Muts/Mb ( Table 1 and **Supplementary Table S1**)  List of identified mutations  Click here for additional data file
Genes (41): ACAD10 AHCY ALDH1A1 ATP8B2 BCL9 CACNA2D3 CATSPER1 CCNYL1 CDK5R2 CFAP69 CXCR5 DNAH8 EFHD1 FBN2 HNRNPF IGSF9 KLHL29 LAMB4 LATS2 LYG2 MAGEL2 MED4 MUC3A OR2T27 PAX2 PCNX4 PNPLA7 PRR11 RAD9A RIC3 RIPK2 SHC3 SIGMAR1 SIPA1L2 SLC17A7 STAB2 TAF1 TP53 TTK VTCN1 ZNF8

Column: Table_1.xlsx-P73-Unnamed_1
Caption: 19-103 that corresponded to a median TMB of 1.68 Muts/Mb ( Table 1 and **Supplementary Table S1**)  List of identified mutations  Click here for additional data file
Genes (91): ACAD10 ANGPTL7 ANKHD1 AP1M2 APLP1 AR ARHGEF28 ASAP2 ASH1L ASPA ATG13 B3GALT6 BCOR CACNA2D3 CDC23 CDC42BPB CENPN CEP57L1 CLCA1 CLRN1 COL7A1 CPLANE2 CPNE1 CSNK1A1L CTNNB1 DHX58 DHX8 DUOXA1 EPN1 ERLN FRY GALNT2 H1-4 HFM1 IL1RAP IRF2BP1 KCTD5 LRRC43 LYZL2 MAP3K11 MC5R MED8 MMP9 MNDA MUC3A NUP210L OR4A15 OR5H15 OSTF1 PCDHB5 PDIA6 PHF7 PHKB PIK3R4 PLXNA4 POLR2B PTPN5 PYGL RASGRF1 RBIS RGMB RYR3 SERPINE3 SETD4 SKOR2 SLC2A3 SLC30A5 SLC36A2 SLC4A10 SPHKAP SPTBN5 SRPK3 TP53 TRAPPC8 TRPS1 TSNAXIP1 TTN VOPP1 WDR36 WHRN XYLT2 YME1L1 ZBED8L ZDHHC15 ZNF354A ZNF512 ZNF649 ZNF777 ZNF786 ZNF814 ZSCAN22

Column: Table_1.xlsx-P75-Unnamed_1
Caption: 19-103 that corresponded to a median TMB of 1.68 Muts/Mb ( Table 1 and **Supplementary Table S1**)  List of identified mutations  Click here for additional data file
Genes (52): ACSM2A AFF3 AMER3 ANKRD45 ANKRD46 AP1G1 ATAD2B ATP10B BFSP2 CDKL5 CPA1 CSMD1 CYP4F22 DEFB118 DNAH6 DQX1 DTX3 DYNC2H1 FAT3 FOXD4L4 FUT7 GJD2 GOLT1A H3C6 HIVEP1 IWS1 KCNC3 KRT8 MRGPRF MUC3A N4BP2L2 OR10A2 OR8D2 OR9G1 OTOGL PLCB1 PTGER4 RESP18 RRP9 SHROOM4 SIPA1L3 SMC1A SNRNP200 SUMF1 TEX9 TMOD4 TOB2 TXLNG WNK1 ZC3H6 ZG16 ZNF516

Column: Table_1.xlsx-P76-Unnamed_1
Caption: 19-103 that corresponded to a median TMB of 1.68 Muts/Mb ( Table 1 and **Supplementary Table S1**)  List of identified mutations  Click here for additional data file
Genes (74): AARS1 ABTB1 ADAM29 ADAM8 ALDH1L1 ALMS1 C1QTNF5 CAMK2B CATSPERE CCDC59 CHD7 CLASP2 COL6A1 CRY1 CTSS CYP4A11 DLK2 DNAI1 ECT2L EML3 EPYC FARSA FKTN FLG FZD1 GABBR2 HAUS6 HDLBP IGF2R INHA KATNB1 LMTK2 LRP1 LRP2 LRP4 LZTR1 MAMLD1 MAP3K15 MARCHF6 MUC3A MYSM1 NLRP12 PBRM1 PEX11G PI16 PLCE1 PLIN1 PPP6R1 PSMB10 PTRHD1 PUM2 RASAL3 RFX6 SFXN3 SNTG2 SOX1 SOX5 SYT13 SZT2 TAB3 TEX2 TMEM161B TP53 TRAPPC8 TRIO TRPC1 TSPAN19 TTN VCPIP1 VWA3B ZNF33A ZNF552 ZNF674 ZNF804B

Column: Table_1.xlsx-P82-Unnamed_1
Caption: 19-103 that corresponded to a median TMB of 1.68 Muts/Mb ( Table 1 and **Supplementary Table S1**)  List of identified mutations  Click here for additional data file
Genes (8): BRINP2 DST ERVW-1 KCNJ9 MUC3A RPGR RPS6KL1 TAS2R42

Column: Table_1.xlsx-P83-Unnamed_1
Caption: 19-103 that corresponded to a median TMB of 1.68 Muts/Mb ( Table 1 and **Supplementary Table S1**)  List of identified mutations  Click here for additional data file
Genes (70): ACAD10 ADGRG2 AHDC1 ALMS1 ANKRD50 ARID1B BRI3BP CACNA1E CCDC120 CHST2 CLDN4 CMYA5 CNTNAP4 COL22A1 CSMD3 DCAF12L1 DCHS1 DENND5B DLEC1 DNAJC4 DSCAM DSPP EDC4 EGF EGR4 ESS2 EXOSC3 FADS6 FBXL19 FCGBP FZD10 GPR135 HERC1 HUWE1 KCNJ2 LAMA1 LATS1 MARCHF7 METTL25B MID1 MLLT6 MMD2 MUC3A MYO9A NTAN1 PIGR PIK3C2A PIK3C2B PLD5 PLEKHG1 PPP3R1 PTEN PUM1 SIGLEC12 SIGLEC8 SLC24A1 SLC25A3 SLC34A2 SMAD9 SYF2 TBC1D9B TBL1X TMEM138 TRIM28 TRO TULP4 VSIR WDFY4 ZNF506 ZNF804A

Column: Table_1.xlsx-P85-Unnamed_1
Caption: 19-103 that corresponded to a median TMB of 1.68 Muts/Mb ( Table 1 and **Supplementary Table S1**)  List of identified mutations  Click here for additional data file
Genes (49): ADAMTS20 AFF2 ALOX5 ARHGAP32 ATXN7 C1QTNF7 CCDC9 CEP152 CHD6 CNTNAP3 COL26A1 CYP4B1 DGKK DGKZ DUS2 DVL1 EFCAB8 FAM53B FOXR1 FPR2 GNB3 HLF HNRNPUL1 KCNT2 MEFV METTL23 MIEN1 MUC3A MUC4 MYBL1 MYO1E PIK3C2G PLEKHG2 PRRC2A RSPH4A SEC63 SLC4A4 SNX29 TAB2 TMED8 TP53 TRIOBP TUBB3 UNC13A VPS13D VPS16 ZBED4 ZNF541 ZSCAN20

Column: Table_1.xlsx-P88-Unnamed_1
Caption: 19-103 that corresponded to a median TMB of 1.68 Muts/Mb ( Table 1 and **Supplementary Table S1**)  List of identified mutations  Click here for additional data file
Genes (34): ARIH1 ARNT2 BCORL1 CDK5R1 CYP4F3 DPH2 FAM53A GPRC6A HS3ST1 ITPR2 KMT2D KNDC1 LEFTY1 LILRA2 LUC7L3 MUC3A NCAPD2 NPHS1 PIANP PIEZO2 PIK3CA PLCZ1 PPP5C PRICKLE2 RSRC2 SERPINB1 SH3YL1 SLFN12 TOM1 TP53 TRAPPC10 USP49 ZC3H12C ZNF41

Column: fimmu-13-985886.nxml--Unnamed_1
Caption: availability of appropriate experimental tools, we focused on HLA-A*02:01-restricted peptides, choosing patients CAM69 and CAM7**3**  HLA-A*02:01-restricted neoAgs in patient CAM73PeptideCAM73-1CTNNB1ARHGEF28PLXNA4LYZL2SLC2A3CAM73-2SLC4A10OR5H15CLRN1CDC23SLC36A2WHRNACAD10SETD4
Genes (13): ACAD10 ARHGEF28 CDC23 CLRN1 CTNNB1 LYZL2 OR5H15 PLXNA4 SETD4 SLC2A3 SLC36A2 SLC4A10 WHRN

Column: Table_5.xlsx-P69_Class_II-Unnamed_1
Caption: Rank < 10%, predictions yielded a median of 146 HLA class II-restricted neoAgs ( **Supplementary Table S5**)  Prediction of binding to HLA class II molecules of mutated and wild type peptides  Click here for additional data file
Genes (27): AHCY ALDH1A1 ATP8B2 BCL9 CACNA2D2 CATSPER1 CCNYL1 CDK5R2 CFAP69 DNAH8 EFHD1 HNRNPF IGSF9 KLHL29 LYG2 MED4 MUC3A OR2T27 PAX2 PCNX4 RAD9A RIC3 RIPK2 SIGMAR1 SLC17A7 TAF1 TTK

Column: Table_5.xlsx-P73_Class_II-Unnamed_1
Genes (55): ACAD10 ANGPTL7 AP1M2 APLP1 ARHGEF2 ASAP2 ASH1L ASPA CACNA2D2 CDC23 CENPN CEP57L1 CLCA1 CLRN1 COL7A1 CSNK1A1 CTNNB1 DHX8 DUOXA1 EPN1 FRY HFM1 IL1RAP IRF2BP1 KCTD5 LRRC43 MAP3K11 MED8 MMP9 MNDA MUC3A NUP210L OR4A15 OR5H15 PCDHB5 PDIA6 PHKB PIK3R4 PYGL RASGRF1 RBIS RGMB RYR3 SETD4 SKOR2 SLC2A3 SPTBN5 SRPK3 TRAPPC8 TTN WHRN YME1L1 ZDHHC15 ZNF512 ZSCAN22

Column: Table_5.xlsx-P75_Class_II-Unnamed_1
Genes (26): ACSM2A ANKRD45 ANKRD46 ATAD2B CPA1 DTX3 FAT3 GOLT1A HIVEP1 KCNC3 KRT8 MUC3A OR8D2 OR9G1 PTGER4 RRP9 SIPA1L3 SUMF1 TMOD4 TOB2 TXLNG WNK1 ZC3H6 ZG16 ZMAT5 ZNF516

Column: Table_5.xlsx-P76_Class_II-Unnamed_1
Genes (24): ADAM29 ALDH1L1 CHD7 CLASP2 COL6A1 CTSS CYP4A11 ECT2L FARSA FZD1 GABBR2 HAUS6 LRP4 MAP3K15 MYSM1 NLRP12 PI16 PSMB10 PTRHD1 SYT13 TRAPPC8 TRIO TRPC1 ZNF674

Column: Table_5.xlsx-P83_Class_II-Unnamed_1
Genes (39): ACAD10 ADGRG2 AHDC1 ANKRD50 CACNA1E CHST2 CLDN4 CSMD3 DCHS1 DENND5B DLEC1 DNAJC4 DSCAM EDC4 EXOSC3 GPR135 HERC1 LATS1 MARCHF7 MLLT6 MMD2 MUC3A NTAN1 PIGR PIK3C2A PIK3C2B PLEKHG1 PPP3R1 PTEN PUM1 SIGLEC1 SIGLEC8 SLC24A1 SYF2 TBC1D9B TBL1X TRIM28 VSIR WDFY4

Column: Table_5.xlsx-P85_Class_II-Unnamed_1
Genes (21): AFF2 ALOX5 CHD6 CHN2 CNTNAP3 CYP4B1 DUS2 DVL1 EFCAB8 HLF KCNT2 MEFV MIEN1 MYO1E PIK3C2G RSPH4A SLC4A4 SNX29 TP53 TUBB3 VPS16

Column: Table_5.xlsx-P88_Class_II-Unnamed_1
Genes (13): GPRC6A KMT2D LEFTY1 LILRA2 MUC3A PIEZO2 PLCZ1 SLFN12 TOM1 TP53 USP49 ZC3H12C ZNF41
